Paper: PMC11368786
Source: Rummagene, which extracts columns of genes from supplementary tables. Genes are given as human symbols even where the study used another organism, and not in the table's order.

Column: DataSheet1.docx-0-Gene
Genes (114): PLXNA4, SLC24A3, RNF4, SCN2A, PTPRT, MBOAT1, GSDMA, CACNB3, ADAMTSL1, KDM3B, BCL11B, CADM2, JADE2, DCC, PLD5, SHANK2, STAC, OSBPL2, DPP6, SLCO3A1, HBEGF, ERBB2, MACROD2, SVIL, OR5W2, KAT6B, DHH, PALS2, THSD7A, BABAM2, ARHGAP22, NRXN3, GNG4, ANK3, NCAN, FAM227B, COPS2, KCNH7, IGSF21, CD47, LMAN2L, ITIH1, PPM1M, THRA, SH3PXD2A, PACS1, STARD9, EPHB2, LEMD1, CACNA1C, DGKG, PPP2R2C, DNAH9, PBRM1, GIPC2, RPL13, PC, TOP6BL, PALB2, SEMA3D, ITIH3, DDN, PTBP2, GSDME, WNK2, HLF, STOX2, ZNF618, XPNPEP1, MAD1L1, MYH7B, SYNE1, FOXO6, IGSF9B, GRIN2A, ARHGEF15, CERS6, TENM4, ADCY2, SP4, SLC25A17, ZCCHC2, CACNB2, SNX8, TRPC4AP, DNAJB4, MCTP1, CPNE8, GABBR2, GSS, TRANK1, KLHL1, MSRA, CACNA1D, ACOXL, KCNQ1, TRIM9, MAPK10, RASIP1, PECR, SLC45A4, ICAM3, FADS2, RBPJL, STARD13, KMT2D, NFIX, ZMIZ1, MACROD1, STK4, HDAC5, GRIK5, SSBP2, RPS6KA2
